Paper: PMC11965615
Gene lists read by software from the paper's tables and supplementary files (Rummagene). Names were converted to human gene symbols, whatever the organism studied; row order is not kept.

Column: Table_1.xlsx-Supplementary_table1-Symbol
Genes (564): ABHD15, ACACB, ACOT11, ACSS1, ADAD2, ADAR, ADCY7, ADSS2, AEBP1, AHNAK, AIFM3, AK3, AKAP6, AKR1C3, ALDH18A1, ALDH1L1, ALDH9A1, AMIGO1, AMPH, ANO6, ANTXR1, ANTXR2, ANXA3, AP2S1, APEX1, APLNR, APLP2, APOBEC3C, APOC3, APOE, ARAF, ARB2A, ARFGEF2, ARHGAP19, ARHGAP26, ARL14EP, ARL5A, ARPP19, ARX, ASB3, ASCL1, ATL3, ATP1A1, ATP1A2, ATP2A2, ATP6V0E1, ATP8A2, ATRAID, ATRN, B4GALT1, B4GALT3, BAG3, BBOX1, BCDIN3D, BLTP3B, BMERB1, BMP5, BMP6, BNIP2, BRD7, BRI3, C19orf33, C1QTNF5, C1orf162, C4B, CARHSP1, CARTPT, CASC3, CASP3, CAVIN1, CBS, CCDC24, CCDC9B, CCND1, CCNG1, CCNK, CD160, CD74, CDC42EP4, CDC5L, CDK2AP1, CDX4, CDY2B, CFAP410, CFLAR, CHD4, CHEK1, CHIC1, CHKB, CHMP4B, CHST6, CHST7, CISD1, CITED1, CKLF, CLDN15, CLSTN1, CMTM6, CNN3, CNOT4, CNRIP1, COG2, COL1A2, COL22A1, COPG2, CPE, CPLX1, CPNE3, CPNE5, CPXM1, CRTAP, CRYL1, CRYZL1, CTDSP1, CTDSP2, CTSH, CTSZ, CYB5D1, CYP11A1, CYP2J2, CYRIB, DAP, DBI, DCLK1, DCN, DCTN1, DDI2, DDIT4, DGLUCY, DHRS7B, DNAJA3, DNAJC11, DNALI1, DNM1, DNM3, DOC2B, DOLPP1, DSE, DUOX1, DUSP1, DZANK1, EBF4, EEF1AKMT1, EFEMP2, EIF2B2, ELFN2, EMX2, ENO3, ERP29, ESAM, ETFA, ETV4, EVC, EXOSC6, FADS1, FAM107A, FAM181B, FAM43A, FAT1, FAU, FBL, FBLN1, FBLN7, FBXL14, FBXL20, FBXL6, FCGRT, FCSK, FEM1B, FGF2, FGFRL1, FJX1, FNBP1L, FOXD1, FOXH1, FOXO4, FSD2, FTO, G3BP1, GABRG1, GAD2, GADD45G, GAS1, GATM, GFAP, GJB3, GLYR1, GNA13, GNAQ, GOLGA1, GPAA1, GPR158, GPR26, GPR3, GPR87, GRAMD1A, GSDMD, GUCD1, GXYLT1, H1-0, H1-3, H1-7, H3C6, HADHB, HAPLN4, HBQ1, HDAC1, HDAC5, HDAC9, HDDC2, HEBP1, HEBP2, HERC5, HES1, HIBADH, HIGD1B, HILPDA, HIVEP2, HJURP, HPCA, HRH4, HSD17B14, HTR2A, ICAM2, ID1, IFI27, IFI27L2, IFT74, IGSF8, IL27RA, INPP5B, INPPL1, INS-IGF2, IQCK, IRF2BP2, ITGAM, ITGB5, JTB, KCNE3, KCNJ10, KLF15, KLF2, KLHDC8B, KLHL35, KLK2, KLKB1, KRT34, LAMB2, LARS1, LAT, LCAT, LCP1, LDLRAD2, LIG3, LIPT1, LOC647264, LOXL2, LPP, LRP4, LRRC70, LRRC8B, LRRTM2, LSM2, LYVE1, LZTR1, LZTS2, MAGEB5, MAP3K1, MAPK9, MAPKAPK3, MEIS3, METAP2, METTL25B, MLF2, MLST8, MOB3A, MOGAT2, MOSPD3, MPHOSPH8, MRPL30, MRPS12, MRPS16, MRPS27, MSL2, MSRB3, MTCL2, MVD, MXD4, MXRA7, MYL12A, N4BP1, NAA35, NBEAL1, NDP, NDST4, NDUFA9, NECAP2, NFIA, NFIB, NHERF1, NINL, NME4, NR2F1, NT5DC3, NTN1, NUP155, NUP43, NWD1, OTULIN, PABPC1L, PACRGL, PACSIN3, PALLD, PAN2, PBX1, PBX2, PCBP2, PCID2, PCMTD1, PCSK4, PDGFRB, PDIA4, PDILT, PDRG1, PELI2, PFN2, PGM1, PHACTR3, PHACTR4, PHB1, PHF21A, PHGDH, PHKG1, PIANP, PIAS3, PINX1, PKD2L1, PKNOX2, PLCE1, PLEC, PLEKHH2, PLEKHM2, PLXNB1, PMS2, POGLUT3, POLR2F, POLR2H, POLR3GL, PPCDC, PPIL4, PPM1M, PPP1R15B, PRDX6, PREB, PRKCI, PRKX, PRPS1, PRR14, PRR16, PSD2, PTAR1, PTBP1, PTPN21, PTPN3, PTPRN, PTRH2, PTTG1IP, PYROXD2, RABL2B, RACK1, RAD17, RAMP1, RAP1B, RASL12, RAX2, RBCK1, RBMS2, RC3H2, RDH5, REPS2, RFTN2, RGMA, RHOQ, RHPN2, RIMKLB, RIN2, RMI2, ROCK2, RPH3A, RPL11, RPL18, RPL18A, RPL26, RPL27, RPL28, RPL30, RPL31, RPL35A, RPL37A, RPL38, RPL39, RPL5, RPL8, RPLP1, RPLP2, RPS10, RPS11, RPS12, RPS13, RPS15A, RPS19, RPS19BP1, RPS24, RPS25, RPS27, RPS27L, RPS29, RPS3, RPS5, RPTOR, RUNDC1, S100A6, S100PBP, SALL3, SBNO1, SCAMP1, SCFD2, SCHIP1, SDHC, SEC11A, SELENOH, SENP5, SFRP2, SFRP4, SFXN1, SFXN5, SIDT1, SIGLEC15, SIRAL1, SLC10A5, SLC15A3, SLC16A14, SLC16A7, SLC16A9, SLC1A3, SLC25A39, SLC25A53, SLC2A14, SLC44A2, SLC60A1, SLC6A12, SLITRK2, SMAD4, SMTNL1, SNAPC4, SNAPIN, SNRPG, SNTB1, SOCS4, SPACDR, SPARC, SPATA32, SPOUT1, SPTAN1, SPTSSB, SRD5A3, SREBF1, SREK1, STRC, STXBP1, SYP, SYTL4, TAB2, TACR3, TBC1D31, TBC1D9B, TCAIM, TEAD2, TERF2IP, TEX9, THAP6, THRAP3, TIMM50, TIMP3, TLN2, TMA7, TMCO6, TMED1, TMED9, TMEM115, TMEM116, TMEM119, TMEM140, TMEM14C, TMEM150A, TMEM35A, TMEM38A, TMEM54, TMEM69, TMOD2, TMT1A, TMX1, TNNC2, TNS3, TOB1, TOMM7, TPBG, TPI1, TRAM1, TRIL, TRIM27, TRIM37, TRIM47, TRIM51, TRIM56, TRIM8, TRIOBP, TSPAN4, TTBK2, TTC23, TTC32, TXNDC15, TYROBP, UBAP2L, UBE2C, UBE2K, UBL3, UNC5C, USH2A, USP13, USP5, VAMP1, VAMP2, VAMP3, VAT1, VCPKMT, VEGFB, VPS26C, VSIG2, WASHC1, WBP1, WFS1, XKR9, XPO5, YAP1, YES1, YJEFN3, YTHDF3, YWHAE, ZC3HAV1, ZC3HAV1L, ZFX, ZFYVE21, ZNF10, ZNF148, ZNF30, ZNF324, ZNF341, ZNF365, ZNF440, ZNF461, ZNF587, ZNF717, ZZEF1
